Source: Rummagene, which extracts columns of genes from supplementary tables. Genes are given as human symbols even where the study used another organism, and not in the table's order.

Genes (8): ACOT12, SLC25A20, RENBP, SLC5A1, SLC22A1, SOD2, SLC7A6, ACAT2
Column: 44320_2025_97_MOESM3_ESM.xlsx-Dataset_EV_1-Unnamed_5

Paper: PMC12130253
